Paper: PMC11998760
Source: Rummagene, which extracts columns of genes from supplementary tables. Genes are given as human symbols even where the study used another organism, and not in the table's order.

Column: fped-13-1509660.nxml-Table_3-Gene
Genes (5): KCNQ2 GRIN2A SCN2A ADA2 PRRT2
